Paper: PMC6151479
Source: Rummagene, which extracts columns of genes from supplementary tables. Genes are given as human symbols even where the study used another organism, and not in the table's order.

Column: molecules-22-01622.nxml--Sample; molecules-22-01622.nxml--Samples
Caption: and Peking Union Medical College. The detailed information of the sample is listed in **Table 6**  Region, kind and collection time information of the samplesS1S2S3S4S5S6S7S8S9S10S11S12S13S14S15S16S17S18S19S20S21S22S23S24S25S26S27
Genes (15): RPS24, RPS20, RPS15, RPS25, RPS13, RPS16, RPS26, RPS19, RPS17, RPS21, RPS27, RPS18, PSMD1, RPS23, RPS5
